Paper: PMC8024900 (part 2 of 2)
Source: Rummagene, which extracts columns of genes from supplementary tables. Genes are given as human symbols even where the study used another organism, and not in the table's order.

Column: mmc6.xlsx-Human-Receptor_protein_name; mmc6.xlsx-receptor_human_ranking-Table_description
Caption: et al., 2016. Most ligand-receptor interactions were markedly decreased in ThPO-induced pre-fibrosis (Figure 5A; **Table S5**)  Table S5. Ligand Receptor Analysis, Related to Figures 5, 6 and S6
Genes (909): CD82 CLEC2B DAG1 CYTH2 TUBA1B BGN PTCH2 NT5E FURIN BMPR2 LIN7C DUSP10 PIDD1 FLT3LG RETN DAPK2 FGFR4 ITGB1 TNXB HSPA2 TUBA8 C1QBP ZG16B ENPP2 ICAM2 PSMC2 TNFRSF1A THY1 ANXA5 GLMN SEMA4D EBP CDK5 CD22 LTB KLK4 ADAM15 CD59 ADAMTS1 NOTCH2 VCAN ANXA1 HSPG2 PDE4B ARF1 SERPINE1 ADGRG3 PEBP1 PLOD1 BCL10 OSMR PKN2 IRF2BPL ITGB3BP ADAM17 VLDLR CSF1 PCOLCE WNK1 SHC1 PTPN2 CSK COL6A3 PSMB1 C1S CASP3 NISCH SDC2 RGMB NPPA EEF1A1 CALM1 PEAK1 PIF1 RAC1 IL1R2 PNOC DLK1 PABPC1 PKM TRIP6 CD93 CD74 IL18 PRNP XRCC5 SLC7A11 SERPING1 KIT BLVRA CCND1 B2M PKD2 ARHGAP35 CCR10 PRDX6 LCK PRKCD PSMB7 PPP1CA GSN NCSTN LAMA4 MST1 FCER2 IQGAP1 RARRES2 PSMC4 PRKAG2 CLDN7 TNFRSF1B CDC14A ARSG IL7R HLA-DMB FZD5 IL16 DOCK2 SNCA PECAM1 GNB2 SDC1 SFRP4 ARHGEF12 CDH1 CLDN11 ANTXR1 CCL4 SCRIB GADD45A IBSP PHOSPHO1 FABP3 PILRA CD36 CSNK2B MMP2 HSP90B1 CD14 NPPC IFNAR2 BCL6 THBS2 TESK1 PDAP1 FCER1G ORAI1 SORT1 ABCC1 PSMD6 ANGPTL4 FER MSN PLD1 ARHGAP9 ITCH NRG1 PAK2 TPI1 FHL2 FADD FCGR2B AIMP1 PTGER2 IL32 ADD2 UBC NTRK2 MYH11 FGF2 ADGRE5 POSTN LRPAP1 FERMT2 STAT3 CD79A TNS1 TNFRSF18 KITLG TNC GAS6 HMOX1 NFKB1 CIITA IRF1 APLP2 INHBB ATG5 IFNAR1 PSMD3 TNFRSF4 HMGB2 PIP5K1A ROBO3 ANTXR2 CAT SORBS1 ROCK1 PDGFC PPIE RAPGEF2 PELI1 GSK3B MET COL11A1 GH1 CD47 CLEC1B HLA-C ITGA4 LAMC1 TNIP1 P4HB RELA MAPK8 IRAK4 SIRPA IFNGR1 CD2AP ACP1 TUBB4B OSTF1 CDA TES C1QB SELPLG LCN2 PARVA VSTM1 FXYD5 ANPEP NPR3 PTPRM AMFR NETO2 ARHGEF2 CDKN2A CLU CAV1 ZYX GAB1 ENAH MBP CXCR3 KIDINS220 VCAM1 PTPRG RNASE3 RAVER1 BSG VWF POMC PTGDS NF1 PRDX1 PTPRK PLA2G12A FGF7 OSM MIF TOR1AIP1 COL1A1 RDX CAPN1 HSPA8 CD55 CD3G CXCL12 DUSP18 PDIA6 CLASP1 CLEC2D MYB MINK1 HAS2 CD4 BID HLA-G FGFR1 ITGB7 CTHRC1 ETS1 SHARPIN IGF1 CCL28 PRTN3 COL5A2 GDF15 SIGIRR KIFAP3 PPIA PARVG INSL3 ARHGAP5 S1PR1 RHOA CAMP CBL CD109 HES1 BIRC6 STAT5B GP9 NME1 LAMB1 PRKCA HAVCR2 TRAF6 CTSD BMP1 HSP90AA1 CTSB HMGB1 PYCARD PRKACA VAV3 ENPEP LOX UGGT1 PPARD TNFSF10 ADRA2A PDCD6IP HEBP1 NEDD9 ACTB PAK1 ZC3H12A LRP11 PILRB CD2 NEXN LTBP1 SKAP1 SEMA7A AVP SH2B1 PTPN12 CCL2 RIPK1 SOD1 CD81 PDIA3 EPHB4 KTN1 LIMS1 GHR CASS4 ELN SELL CTLA4 PTPRA TGFBR3 ERO1A ABI3 VAPA PHB2 SLC7A5 HLA-A CD24 ENOX2 TJP1 IGFBP2 HPSE ERBB2 NCAM1 CLDN3 CEBPB ADM STXBP1 PDE4D MYH9 CFL1 SOS1 RASA1 LGMN MAD1L1 LGALS3BP RPS2 RAP2B LPP MAGED1 TNFSF13B PVR ARHGAP17 CASP8 COL5A1 COL3A1 TNFRSF25 CTSL CD151 ITGAV TNFRSF17 AGER LDB1 SOCS5 LGALS1 CD58 ICOS TRAF3 NAGPA PIK3R1 NID1 VCL LEPR MTDH SPN RGMA GPR160 WHAMM RGCC GZMA FBN1 PRKX ICAM1 MAPK14 ASAP1 PLCG1 FCGR2A HBEGF TFG PTK2 PSEN2 MPO NPY COL6A2 MAPK8IP3 CCL14 SCARB1 ANXA2 SNX9 HSPA6 PTK2B APP HLA-E NUDT16L1 PALLD CD8B MAP3K3 BCAR1 ARHGEF6 CITED2 ADAM9 PARK7 ALOX5AP GZMB LBR IL2RG IRAK1 COL11A2 RUNX3 AIF1 YES1 KLRD1 BACE2 CHI3L1 RUNX1 PTPN1 TUBA4A PARD6A CYTH4 SPARC ALCAM TIMP3 TNS2 IDE ID1 HM13 CX3CR1 APOA1 SMARCA4 GFER LIMK1 GATA1 PDGFRB FZR1 MICALL2 TNFRSF12A FYN PTPRC PDK1 CTNNA1 PAK4 ABI2 HLA-DRB1 OMD CALCRL COLEC12 PTX3 BTLA KLRC1 CR1 LGR4 PROS1 BMP4 PRKAR1A COL18A1 MERTK SERPINF1 PTPRS ITGAL VAV1 UBASH3B GXYLT1 TRAF2 ACKR1 XRCC6 HGF CDH2 MFGE8 PSEN1 NF2 ALOX5 IL1R1 CD69 CD40 ERP29 CRK TFPI CD40LG CSF2RB PRKAA1 TESK2 TNIK TRAF4 JAK2 JMJD6 SAR1B BAG6 SLC9A1 CYFIP2 CXCL16 IL1B SERPINB8 WNT10A HRAS ANKRD28 ENPP1 LRP6 ITGAM CD34 PSMC3 IGFLR1 PIK3CB MYL9 CLEC11A LY96 CD83 PXN PITRM1 APC PRDX4 MAPK1 COL16A1 CD3E NRP2 SPX PTEN SFRP2 MDK ITGB4 IL10RA LIFR FLNA JAM3 BRCA2 ARHGAP26 CCL3 VIM MYLK CD79B DLG1 GCNT2 WNT5B CTSH F3 RELT CRH VEGFA BCL2 SH2B3 PSMA5 STK17A FZD3 GAL TUBA1A PYGM MMRN1 CTSG ILKAP JAG1 PDLIM5 ESAM CCR7 FERMT3 DDR2 SSH1 HSPD1 CALR TGFBR2 MBTPS1 PTPRF RAPGEF1 CD9 GPC1 IL6ST RPS27A MAPK7 NCK2 RPN2 IMPA1 GNAI2 PRKCI SORBS3 UBA1 PIP4K2A AXL HTT LYN RNF5 RPS3 RPSA PSMA2 GNAS FAS PLTP WIF1 LPAR2 DYNC1H1 TF ANGPT1 NGFR SERPINB9 ATP6AP2 NUCB2 BDNF PRKCQ NDEL1 LAMB2 C4B IFNGR2 ADCY7 IL15RA AQP1 CCL18 CSF3R IGF2R IGFBP3 IL27RA PARD3 DKK1 HLA-F RREB1 CYLD IL4R JAK3 TGFBI LRP1 YBX3 PTPN22 PLXND1 GNAZ CALM3 HLA-DPA1 PPFIA1 GRB2 TXN PREX1 CBLL1 EFNA1 DST CAPN2 FN1 TNF CBFB IGF1R GSTP1 TIMP4 CTSS ZBTB16 RSPO1 EZR PPM1M PAPPA KLRG1 KEAP1 PGF SYK PIK3CA SCGB3A1 STIM1 FBLIM1 IL11 CTSF DLC1 HLA-B SLPI CD72 SPP1 CTNNB1 COL1A2 PLXNA3 THBS1 CDC42 ASAP2 MACF1 LSR FBLN1 SMPD1 UBA52 SERPINB6 VEGFB ENG SH3KBP1 CAPNS1 INHBA ILK CDK4 PTPN6 TLN1 GP6 FAM3C ICAM3 TGFB1 CEACAM6 DTX1 MAP2K2 IRAK3 SLK CD226 HLA-DRA TSC1 ITGA11 PDGFD DBNL ACTG1 CFD COL8A1 SELP COL4A2 SRF DCN CAP1 LAX1 RYK TLR6 LASP1 APOE ITGA10 IGFBP4 CCL23 PAG1 HSPA1A TRPM7 TBCD WNT5A RAC2 MUC1 TPSAB1 BAD IRS1 VCP LCAT ULBP1 CRKL RNF43 COL14A1 KAT2A ERAP1 PFN1 NCK1 PTK7 PTPN11 SUMF1 GZMH JUP CASP7 CAMK1D ZFP36L1 MAP2K5 GIT1 LEF1 GJA1 ZAP70 CDH11 ITGA1 HP FAT1 TIMP1 TNFRSF14 PPP2CA PLAUR MYL12A CYTH1 IL15 ITGA2B ACTN1 TGM2 CDK6 S100A11 ICAM4 ITGAE TXNRD1 SDC4 ITGB5 ITGB2 TIMP2 RB1 ABI1 CXCR4 CD3D ELMO1 MANF PLCB2 CIB1 TJP2 MMP14 PIK3CG PLEC CSRP1 ITGA6 F11R PRDX2 HSP90AB1 DNM2 FGR LILRB1 PNPLA6 GATA3 GP1BA TJAP1 UBB LGALS3 KCNH2 CTTN ITGA5 HSPA5 CD96 LRP5 FCGR3A COL6A1 SEMA4A CLDN15 FAM3B SEMA4C PSMD1 KLK6 XCL2 CORO1B RIGI RFNG ELANE EPOR TIGIT LDLR CHFR MAP3K8 MARCKS INSR VEGFC AREG ACHE MME TAOK2 CCL5 HSPB1 CXCL8 VASP NFKBIZ SLC3A2 AKT1 MVP NCKAP1L ARHGEF7 XPR1 PODXL2 PSMD2 CD8A PPARA F2R ECSIT NAMPT PDPK1 SORL1 RAC3 EFNB1 NOTCH3 PAWR LPL GIT2 TGFBR1 ECT2 PKD1 SMC3 CALM2 ASAH1 SMAD3 PYGB CD38 MICB CD44 PDGFRA FGFBP2 SRC MALT1 PARVB COL5A3 GRN DNAJA3

Column: mmc6.xlsx-ligand_murine_ranking-Table_description
Caption: et al., 2016. Most ligand-receptor interactions were markedly decreased in ThPO-induced pre-fibrosis (Figure 5A; **Table S5**)  Table S5. Ligand Receptor Analysis, Related to Figures 5, 6 and S6
Genes (445): FGFR2 CAV1 COL6A2 SOD1 SEMA3C COL11A1 ENAH TNFRSF11B NFKB1 AGA MIF DLG1 SSH1 CBL FZD1 TNFRSF21 TNXB TUBA4A PIK3CA GSN WASL RSPO2 WNT4 TGFA ACVR2A THBS2 ACTG1 SPARC RUNX3 CD63 PTPRD MMP13 ATP2A2 CCN1 PTK2 DNM2 EXTL3 HAX1 CX3CL1 EFNA5 LPL VCAM1 MSN PSMC2 SORT1 PDPK1 GNAS S100A8 NFASC MME CSNK2B KDM1A NID1 IRS1 COPA LRP6 NCAM1 PSMD6 CTSK BACE1 CFLAR MMP2 APLP2 LAMA4 PSMD2 VEGFB VCP TGFBR1 COL5A2 ADRB2 CEBPB CDH15 RPS27A IGF1 TGFB1 ANGPT2 PRKCA EFEMP2 NOTCH1 CDH2 YES1 ANGPT1 ADAMTS4 PSAP NGF CLDN1 IL18 ACP1 SH3KBP1 TXN LGALS1 PAK2 CD47 LRP5 COL5A1 GAA RPN1 PABPC1 HEPACAM PTPN1 LOX PRKAR1A LAMC1 PDGFRB PDGFA CXCL12 ITGA5 CTNNB1 B2M NEO1 ARHGAP5 COL6A3 AKT1 PSMA2 PSMB7 SEMA7A ANGPTL1 CDON ADAM10 ITGB4 LASP1 TIMP1 NTN1 SERPING1 AXL ACTB MAPK8 HSP90AA1 CDC42 HSPA8 APOE KLF4 IFNGR1 CADM1 RECK PIK3R1 PTPN12 RIGI ATP2B4 PSMA5 FAS IGF1R PTCH1 LAMB2 SPTLC1 SDC3 MDK PTP4A3 GPI CYBB ACTN1 DAG1 GNAI2 CASP8 COL2A1 PARD3 LAMP1 BLVRA FHL2 GADD45A PSMD3 ILK PGF TGM2 VEGFA NID2 NOTCH2 IFNAR1 LRPAP1 FAP PTN DCN CTNNA1 TNFRSF1A CDK4 P4HB HSPB1 CAT ACKR3 CRK SNCA IL12A ITGA9 PROS1 CD151 SFRP1 MAGI1 COMP EZR APC GPC3 PPP2CA COL1A1 CLDN10 ANXA1 CTTN PPP1CA PLXNA2 MAPT APOD PDIA3 CLDN14 ANXA4 RPS3 TUBB ITGB1BP1 SDC4 MYOC ADM MYH9 CSRP1 HSPG2 THY1 GNB2 LRP1 CYFIP2 BMP1 NCK1 GPC1 PTEN TUBB4B DDR2 PFN1 ACTN4 ACVR1 IQGAP1 MMP14 CDK5 PTPRM SOCS1 TNFSF11 RAC3 SPP1 SHC1 COL8A1 CCS NTRK2 LAMA2 FLNA RELA EFNB1 PSEN2 F3 CCL25 TIMP2 PALS1 PLAT DUSP3 ANXA2 FURIN PSMC4 STAT3 SMAD7 THBS3 CAPN2 ABI1 MBP IGFBP4 PSEN1 BAMBI UBC PLPP3 PDGFRA ANXA5 ADIPOQ TGFBR3 VCL ABCA1 ITGAV ITGB5 LGR4 COL5A3 ITGB1 SOD3 GJA1 NCAM2 PKM EDNRA CD9 RAC1 ZFP36L1 MARCKS TUBB4A EFNA1 ITGB8 GIT2 AGT TNFRSF1B ADAM15 RGMB SMPD1 COL3A1 IGFBP3 VEGFC MYL9 VCAN BSG BCL2 LAMB1 ADORA1 JAG1 ETS1 ROCK2 ZYX TJP1 CDK6 DAPK3 CALR SDC1 CSK APP TNFSF12 WNT5A MAPK1 PIP4K2A LBP CYB5R3 RHOA SVIL PSMC3 PRKCZ SNAI2 PPIB VTN PTPRA GPR37 CDIPT SDCBP IRF1 S1PR1 ITGA1 FN1 PTPN11 NRP1 FZD2 FGF1 FGFR3 YBX3 MPDZ MAPK14 BCL10 EDIL3 IL15 GRN SFRP4 FGFR1 ICAM1 CD34 ITGA11 SERPINE2 TRPC1 PSMB1 C3 ABL1 ROCK1 DDR1 KITLG TGFBR2 MCOLN1 PIP5K1A TNC PTK7 COL6A1 BMP4 SYNPO IL6ST IBSP CFL1 PSMD14 CD44 BCAR1 SLIT2 MYL12A NCSTN RARA LGALS3 CXCL13 CAPNS1 TNS1 ADAM12 ARPC2 NF1 TUBA1B PTDSS1 JUP PTPRZ1 CASK BMP5 HSPA5 LFNG VIM DOCK1 PTPRF THBS1 TFPI BMPR1A JAM3 EGFR NFAT5 TYRO3 IL1RN ARHGAP6 PAK1 KRIT1 CYTH3 GSK3B CCND1 IGSF11 GRB2 PDIA4 ADCY6 PTPN2 COL4A1 PKD1 NRP2 CTNNA2 HSP90AB1 COL4A2 FGF7 IL1R1 CSF1 RDX FZD5 VASP ATP1A1 JAK2 SDC2 HRAS ARF1 ID1 ENG HSP90B1 NEDD9 CCN2 COL1A2 RYK RPSA PRKACA CXCL10 UBB MAP4K4 PRNP PDE5A TUBA1A CANX

Column: mmc6.xlsx-receptor_murine_ranking-Table_description
Caption: et al., 2016. Most ligand-receptor interactions were markedly decreased in ThPO-induced pre-fibrosis (Figure 5A; **Table S5**)  Table S5. Ligand Receptor Analysis, Related to Figures 5, 6 and S6
Genes (529): SOD3 LBR FGF7 LPP PAK2 LGALS3 UBA52 APC BAMBI PKD1 NTRK2 PDGFC C2 TNXB SDC2 ILK MMP14 ACTG1 ASAH1 NF1 ARF1 PSMD6 OMD KIDINS220 RARA MAPK8 VASP TPCN1 MMP13 ABI2 BMPR1A ITGA5 ASAP1 CD44 CX3CL1 WIF1 NDEL1 ARHGAP26 BMPR2 ITGB4 IL6ST GRB2 ADCY2 UBA1 ADM ITCH ZYX EGFR PSMB1 CXCL16 THBS1 IL15 PGF SFRP4 EFNB3 JMJD6 TNS2 AQP1 TGFBR1 PDGFRA ADORA1 MME DUSP10 ORAI1 AMFR CTSB ITGB5 GAS6 PDIA3 NFKBIZ SSH1 RDX ANTXR1 ADAM9 VIM RGCC GAB1 OSMR MAGED1 CXCL12 CASP8 GPC1 DYNC1H1 FBLN5 RYK FRK PSMC3 RAC3 PALLD PTPRS NOTCH1 EZR ABL1 FBLN1 F3 ACVR1 PTPRG MANF C1QBP HFE EFEMP1 COL1A2 AXL PRNP MTDH UBB DDR1 RPS3 PPIA CSNK2B IFNAR2 CEBPB KITLG RPN2 PDPN LFNG PLD1 TUBB4A FURIN SOD1 MYLK TNFRSF1A PFN1 IFNAR1 CDH2 PTPN11 APLP2 IMPA1 RELA RSPO2 FZD5 RHOA FBN1 NFKB1 RGMB HOXA7 MSN FZD2 TFPI CBFB TNIP1 SFRP1 HSPG2 PSMA2 GRN CD81 PARK7 ENG SPP1 IGF1R CD9 WNK1 ITGB3BP PKN2 IL1RN ANXA5 LRRC4B PRKAR1A ACTN1 LPL LAMA4 IL7 CSK TGFBI GIT1 LAMB1 APP RARRES2 VCAM1 PDIA6 SORT1 NRP2 CDH10 DUSP3 PSMC4 LRP1 PLA2G12A GPC3 PTH1R NOTCH3 GJA1 MYL12A PSMD1 PKM PALS1 BCAR1 ARHGAP17 ADIPOR2 TYRO3 NCSTN RPS27A PDGFRB PKD2 PARD6A LIFR MFGE8 S100A11 IGF2R CYTH2 TNFRSF1B MBP NEO1 PTK7 GSN TRPM7 EFNB1 COL6A3 VEGFA VEGFB CCN2 BCL10 CAPN2 MDK ETS1 TGM2 PDCD6IP PCOLCE SEMA7A PIK3CA EDNRA TIMP2 RSPO3 SLK BACE1 FAS TUBA4A MAPT TUBB COL1A1 HM13 THBS2 FGFR2 YBX3 CDC42 PTPRK COL13A1 MAGI2 PIP4K2A PTPN2 PDAP1 MFAP2 LGR4 SH3KBP1 ADAMTS1 ANGPTL4 ACP1 FZD4 PRKCZ TUBA1A ZFP36L1 CLDN14 MMP2 CD47 STARD13 JUP MAPK1 CSRP1 NEDD9 PPP1CA CTNNA2 UBC MIF PSMC2 AKT1 SDC4 HSP90AA1 COL5A1 ANGPT1 PRKCA CTNNA1 TNFSF11 PLXND1 HES1 EFNA1 CLU SHC1 TUBB4B TRPC1 FERMT2 P4HB TUBA1B ITGB1 MAPK14 MBTPS1 SNCA NUDT16L1 IGFBP3 ACKR4 ANTXR2 ADRB2 BMP1 TGFA BAIAP2 COL6A2 DAPK2 PSMD3 MFAP5 WNT5A THBS3 PSMD2 PSAP IRF1 ROCK1 COL2A1 NGF CFL1 VTN HSPA8 TNS1 CDK5 MYL9 IFNGR2 MAGI1 STAT3 PARD6G LASP1 FGF1 ACTB ANXA1 ITGB8 VLDLR BAD ATP1A1 DST PLEC OSTF1 COL6A1 AIMP1 VEGFC ID1 SPARC IGSF8 LAMB2 LTBP1 FZD1 PEAK1 ARHGEF12 COPA CLDN10 COL11A1 LAMA2 IQGAP1 FLNA GNAI2 PPP2CA VCAN PARD3 CYTH1 ITGA9 FHL2 ENPP2 CBL CCL11 CCND1 ARHGEF2 CADM1 ARHGAP5 COL15A1 CD151 DAG1 NAMPT YES1 PTPN12 NISCH TIMP3 PIP5K1A FGFR3 RPSA ICAM1 SLC3A2 IRS1 RAP2B ITGA11 DCAF1 TGFBR2 PIK3R1 TGFB1 COL18A1 EFNA5 COL5A2 CLDN1 ATP6AP2 NID1 CAV1 TJP2 B2M LGALS1 BMP3 FN1 CD83 PDPK1 BCL2 SDC3 CTHRC1 CSF1 VCL HSPA5 MYH9 IGF1 HSP90B1 IRF2BPL RGMA TJP1 HRAS JAG1 TNC SERPINF1 PRKACA KEAP1 PDGFD PTEN TSC1 HSPB1 ELMO1 PTPN1 NOTCH2 SDC1 TIMP1 GIT2 PTK2 COMP ACVR2A CYFIP2 CORO1B PLTP CTNNB1 ADCY7 TRIP6 PDGFA PTN SMO KIFAP3 IL12A HSP90AB1 FKBP4 BGN ADIPOQ PAK1 CALR DOCK1 ADIPOR1 CDK6 VSIR GHR FAT1 IL1RAP PSMA5 COL14A1 CAT NCK1 S1PR1 JAM3 ADAM15 ANXA2 PTPRA IL18 WHAMM GNAS LIN7C DCN CAPNS1 TSPAN12 DNM2 RHOU ITGAV SEMA6A PSMB7 POSTN LGALS3BP FGFR1 PSEN1 PHB2 DDR2 ECM1 LOX CHFR GADD45A IGFBP4 ITGA1 MARCKS TLN1 CRK JAK2 DLG1 TGFBR3 PRDX1 COL4A2 APOE LAMC1 MAG WNT4 SRCIN1 SMC3 ILKAP GSK3B SEMA3C COL5A3 CDK4 KTN1 PDE4D IBSP PAPPA CXCL13 RUNX3 LEPR COL3A1 CTSK MINK1 AGA CTTN ABI1 RAC1 HEBP1 ANGPT4 BSG NME2 HSPD1 DLC1 BACE2 PSEN2 NCAM1 SOX2 CDH11 ENAH CIB1 KLK6 GNB2 CDON PTPRZ1

Column: mmc5.xlsx-Human-Gene
Caption: See also Figure S2 and Tables S3 and **S4**  Table S4. Gene Sets, Related to Figures 2, 3, 4, and 6
Genes (20): FN1 CSF1 PDGFRB ADIPOQ CXCL12 IL7 IGF1 COL3A1 COL8A2 CD9 COL1A1 BMP4 COL1A2 COL8A1 VCAM1 DCN FNDC1 PDGFRA CD63 LEPR
